Paper: PMC10772241
Gene lists read by software from the paper's tables and supplementary files (Rummagene). Names were converted to human gene symbols, whatever the organism studied; row order is not kept.

Column: main.nxml--Mutated_gene
Caption: nomenclature has moved towards naming based on the deficiency of the respective gene product (**Table 1**)  Overview of genes associated with PFIC and their related histological and phenotypic characteristics.[1], [2], [3], [4], [5], [6], [7], [8], [9], [10], [11], [12], [13], [14]ATP8B1ABCB11ABCB4TJP2NR1H4SLC51AUSP53KIF12MYO5BLSRWDR83OS
Genes (11): USP53, NR1H4, WDR83OS, KIF12, ABCB4, MYO5B, TJP2, LSR, SLC51A, ABCB11, ATP8B1
